Paper: PMC11735748
Gene lists read by software from the paper's tables and supplementary files (Rummagene). Names were converted to human gene symbols, whatever the organism studied; row order is not kept.

Column: elae048.nxml-Table_2-Ridge_regression
Genes (19): ATF7IP CHRNA3 CTSZ CXCL6 DDX3Y FOLR3 FOSB JUN MAP9 MAVS NR4A3 NYX PSMB2 RAB3B ST18 TNFRSF17 TNNT1 VEPH1 ZNF611

Column: elae048.nxml-Table_2-Lassoregression
Genes (20): AGTR1 COL6A1 CYP2S1 GARIN6 GPR3 IL25 ILK KDM5D KIF3C MITF NOVA1 PROM2 QTGAL RPL18 SPINK1 STK31 TAOK3 TJP1 TRDMT1 USF3

Column: elae048.nxml-Table_2-Elastic_Net_regression
Genes (20): AGTR1 CEP128 GARIN6 GPR3 IL25 KIF3C LZTS1 NOVA1 PTAFR QTGAL RPL18 SPINK1 ST6GALNAC5 STK31 TAOK3 TBC1D10A TJP1 TRDMT1 USF3 VTN

Column: elae048.nxml-Table_2-RF_algorithm
Genes (19): B3GNT3 CDKL2 CENPF CFAP263 CPA2 E2F2 ELAVL2 ELOVL5 FUT1 GPR3 NOVA1 NPY1R PWP2 RPS19 STC1 STK31 SYN2 TAOK3 TTLL1

Column: elae048.nxml-Table_2-STLBRF_algorithm
Genes (20): AGTR1 ALPI AURKA BRCA2 CENPF EFCAB6 EPYC GCFC2 GCNT3 GHRH ICAM1 KCNS3 MYOC NPY1R PKN3 SERPINB7 STC1 STK31 SYN2 ZNF326

Column: elae048.nxml-Table_4-Lassoregression
Genes (12): ARHGEF39 DDR1 FAM90A1 GUCA1A HSPA6 KLHL14 KLHL25 MLN PAX8 RFC2 SLC35G2 ZNF630

Column: elae048.nxml-Table_4-Elastic_Net_regression
Genes (12): ACVR1B ARHGEF39 BCL6 CCDC137 CYP3A43 DLG3 FAM90A1 GALNT12 MLN SH2D6 SLC35G2 ZNF630

Column: elae048.nxml-Table_4-RF_algorithm
Genes (15): CCDC198 CFAP47 COL6A2 INHBA NAPEPLD RASA2 RNF128 RPL12 SH2D6 SLC2A10 SLC35G2 SOX15 TAOK1 TSPAN13 ZNF630

Column: elae048.nxml-Table_4-STLBRF_algorithm
Genes (16): ACVR1B AVP BMS1 CCND2 CREB3L4 EDEM3 EGR2 GPR153 INHBA LAT MFSD6 RILPL1 SPON2 TBC1D8B TFAP2B ZFYVE27

Column: elae048.nxml-Table_6-Ridge_regression
Genes (17): ADAM28 AKR1C3 ALDOB CMBL DHCR24 FGL2 GOLM1 GREM1 HSPA5 PKM PLXNB2 RPS24 RPS28 SLC12A2 SLC26A3 TCN1 ZG16B

Column: elae048.nxml-Table_6-Lassoregression
Genes (11): ACTN2 CLSTN3 DLL4 FAM135B GFAP KHDRBS2 KRT20 KRT24 LFNG PKHD1L1 TFPI2

Column: elae048.nxml-Table_6-Elastic_Net_regression
Genes (13): ACTN2 CLSTN3 FAM135B GFAP KHDRBS2 KRT20 KRT24 LFNG NDUFA13 PKHD1L1 SAMM50 SLC25A31 TFPI2

Column: elae048.nxml-Table_6-RF_algorithm
Genes (19): BGN CBX2 CEMIP CLDN1 CLEC5A CPXM1 CREB3L4 DIO2 ESM1 F2R FOXS1 HOXC9 MDFI MEX3A MYOC PGF PLEKHG4 TEAD4 UBE2QL1

Column: elae048.nxml-Table_6-STLBRF_algorithm
Genes (19): ADO AHR APMAP BGN BYSL CBX2 COL18A1 COL4A1 CTHRC1 GABRD JAG2 LRFN4 NOTCH3 PRRG1 SEPTIN8 SLC39A10 UBE2QL1 UTP6 VASH1
